Paper: PMC5611881
Gene lists read by software from the paper's tables and supplementary files (Rummagene). Names were converted to human gene symbols, whatever the organism studied; row order is not kept.

Column: v1.xml-Table_2-Gene_Mutated_in_Tumor_Type
Genes (28): ABRAXAS1 APC ATM BAP1 BARD1 BRCA1 BRCA2 BRIP1 CDH1 CDKN2A CHEK2 FH FLCN MEN1 MITF MLH1 MSH2 MSH6 MUTYH NBN PALB2 PMS2 RAD50 RAD51D RECQL4 SDHA SDHB VHL

Column: v1.xml-Table_3-Gene_With_Inherited_Mutation
Genes (14): ATM BAP1 BRCA2 BRIP1 CDKN2A CHEK2 MITF MSH2 MSH6 MUTYH PALB2 RAD51D SDHA VHL
